Paper: PMC7382449
Gene lists read by software from the paper's tables and supplementary files (Rummagene). Names were converted to human gene symbols, whatever the organism studied; row order is not kept.

Column: 41431_2020_619_MOESM12_ESM.xls-Sheet1-Unnamed_4
Caption: Variants LOVD IDs and other information are listed in Table **S11**  LOVD information for the variants identified in this study
Genes (17): ACIN1, CRELD2, DIAPH3, KIF21A, KMT2A, NEK4, NLE1, PCLO, PLCB2, PPFIBP1, PSRC1, PTCH1, PTP4A3, SLC9A9, SPAG5, SYNE1, ZFHX3

Column: 41431_2020_619_MOESM2_ESM.xls-Sheet1-Unnamed_1
Caption: All recruited samples were surveyed for CNVs in genes listed in (Table **S1**)  Gene list curated for CNV analysis
Genes (139): ABAT, ADRA1A, ADRA1B, ADRA2A, ADRA2C, ADRB1, ADRB2, ADRB3, ARID1B, ARRB1, ARRB2, ASMT, AVPR1A, BCL2, BDNF, C4B, CADM1, CALY, CDH10, CHRNA4, CNTNAP2, COMT, CSNK1E, CYFIP1, DBH, DDC, DISC1, DRD1, DRD2, DRD3, DRD4, DRD5, EIF4E, EN2, FADS1, FADS2, FEZF2, FMR1, FOXP1, FOXP2, GABRA1, GABRA3, GABRA4, GABRA5, GABRB2, GABRB3, GABRG2, GAD1, GAD2, GCH1, GLS, GLS2, GLUD1, GLUL, GRIA1, GRIA2, GRIA3, GRIA4, GRID1, GRID2, GRIK1, GRIK2, GRIK3, GRIK4, GRIK5, GRIN1, GRIN2A, GRIN2B, GRIN2C, GRIN2D, GRIN3A, GRIN3B, GRM1, GRM5, GRPR, HES1, HES6, HLA-DRB1, HOXA1, HTR1A, HTR1B, HTR1E, HTR2A, HTR2C, HTR3B, IL1RAPL1, IMMP2L, ITGB3, KCNMA1, MACROD2, MAOA, MAOB, MAPK3, MARK1, MECP2, MET, NET1, NFIL3, NIPA1, NLGN3, NLGN4X, NRXN1, NTF4, OXTR, PAH, PER1, PER2, PNMT, PRKX, PTEN, RBFOX1, RELN, RPL10, SCN2A, SEMA5A, SEZ6L2, SHANK3, SLC17A6, SLC17A7, SLC17A8, SLC18A2, SLC25A12, SLC32A1, SLC6A11, SLC6A4, SLC9A9, SNAP25, ST8SIA2, STX1A, SYP, SYT1, TBR1, TH, TPH1, TPH2, TSC2, TUBGCP5, UPP2, VAMP2
